Paper: PMC6693190
Gene lists read by software from the paper's tables and supplementary files (Rummagene). Names were converted to human gene symbols, whatever the organism studied; row order is not kept.

Column: 12864_2019_Article_6016.nxml--Gene_Symbol
Caption: Five genes were significantly upregulated in all three tissues tested (Table **2**)  List of upregulated and downregulated transcripts found in all three tissues, following lipopolysaccharide challenge. Column headers show the Ensembl transcript ID tag, gene symbol, full gene name as description, the log base 2 transformed fold change (FC) for hypothalami (HYP), spleen (SPL), and red blood cells (RBC) compared to controls, respectively, and the corresponding q-value of the gene for each tissueCCL5RSAD2STEAP4TOR1BZNFX1GSTA2
Genes (6): CCL5, ZNFX1, STEAP4, TOR1B, RSAD2, GSTA2
